Source: Rummagene, which extracts columns of genes from supplementary tables. Genes are given as human symbols even where the study used another organism, and not in the table's order.

Genes (157): DOK3, COL21A1, CXCL2, DNAH12, DUSP10, RC3H1, GJB7, MMP19, HORMAD1, ELAPOR1, ZNF14, ANKRD10, TRIM6, KLF10, CCNB3, ABCA12, ANGPT2, LONRF3, NOS3, SPMIP6, HDAC9, SPOCK1, TXNIP, CSF1R, ANK2, ANO3, IRF9, HIVEP2, REV3L, IQCN, HSPA6, LYST, PPP1R3F, STX19, ZNF484, PCF11, GRIK5, TRIML2, TRPS1, PTX3, NT5DC4, ZNF165, CYLD, UBQLNL, MYO16, CARD6, PTCH2, ABCA1, ZBP1, CREB5, THSD7A, DUSP26, NR3C1, C8G, SPDYA, C6orf52, ZBTB43, TG, C6orf58, RMND5A, DNAI4, FERMT2, LEAP2, ZNF292, IL11, TNFRSF10D, SLC25A25, RSPRY1, ZMAT1, SATB2, ARRDC3, REL, TCEANC, GPNMB, MBD1, ZNF460, RNF103, NEK10, ITGA10, ZNF613, CYTH4, RASL10A, ABCA13, EYA1, ZNF436, BIRC3, MX2, ZNF432, MOSPD1, KCNQ2, GOLGA6A, SLC5A11, TNXB, FBXW10B, FLRT3, PHEX, MAP3K1, ARRDC4, PATL2, ENO3, CSF3, LRP2, CD69, KLHL30, PLB1, GPRASP1, RASGRP3, MXD1, ZNF17, ZEB1, EFNA2, ZNF697, ING3, FRZB, NFKBIA, NFIL3, TIAM2, COL9A1, ZNF77, IFIT2, ZNF555, RBM20, RUNX1, TRAF1, ZNF398, LRRC37A3, HRH1, RASAL2, ADAM32, ZNF841, C1orf162, ZNF551, VWDE, ASB2, BRSK2, TMEM88, SLAMF7, EGR2, DIO3, ATF3, INHBA, GULP1, NPFFR2, HAPSTR1, VWF, PIEZO2, ZNF671, CCR7, IFI44L, ANKRD31, CYTIP, TNFAIP3, ESYT3, HCLS1, GEM, TET2, EFHB
Column: mmc1.docx-1-Gene_symbol
Caption: Multimedia component 1

Paper: PMC7997684
